Gene lists read by software from the paper's tables and supplementary files (Rummagene). Names were converted to human gene symbols, whatever the organism studied; row order is not kept.

Genes (5): AKT1 MAP2K7 RAF1 RALA RPS6
Column: fonc-09-01088.nxml--Characteristic_mutation

Paper: PMC6813200
